Paper: PMC13681993
Source: Rummagene, which extracts columns of genes from supplementary tables. Genes are given as human symbols even where the study used another organism, and not in the table's order.

Column: mmc3.xlsx-Domain_linker_summary-gene; mmc3.xlsx-PDB_filtered-gene
Genes (18): CRK CRKL PIK3R1 RASA1 GRB2 PLCG1 SLA2 FYN ABL1 SYK PLCG2 HCK FES PTPN11 LCK SRC PTPN6 ZAP70

Column: mmc3.xlsx-PDB_all-gene
Genes (27): SYK SRC ABL1 STAC2 PTPN11 LCK FES FYN PLCG2 TNK2 NCF1 PTPN6 STAC3 TYK2 RASA1 CRKL GRB2 ZAP70 CRK FGR PLCG1 HCK EIF2AK4 STAC SORBS1 PIK3R1 SLA2

Column: mmc4.xlsx-Ronan_PPI-gene; mmc4.xlsx-Ronan_bivalent_pTyr-gene
Genes (7): ERBB3 KIT ERBB2 GAB1 ERBB4 MET EGFR

Column: mmc4.xlsx-Ronan_PPI-domain
Genes (7): RASA1 PLCG1 PIK3R3 PIK3R1 PLCG2 PIK3R2 PTPN11

Column: mmc4.xlsx-Martyn_PPI_level-gene
Genes (618): SFPQ SNRPA1 BRCA2 SNX9 KDF1 PCM1 MEPCE NFKBIA IGBP1 DDX3X TRIP6 SLC43A1 SNAP29 KNOP1 BUD13 DHX29 OCIAD1 IRF2BP1 PPP4R3B TBCB USP47 CTTN PKP2 ARFGAP3 MTREX EIF3CL KDM4A TJP2 SLAMF6 MILR1 CFAP298 BICD2 SUDS3 HYCC1 SART1 WDR47 HEMGN SYNJ2 CCNH DENND4C MTOR CD99L2 PALMD EIF4B CTNND1 ARHGAP35 ZC3H6 ANKRD27 TAB3 EIF3L COMT GIT2 RANBP2 PTPN11 FER SPEN CAMSAP1 MLF2 LIMA1 CABIN1 NSFL1C AKAP11 BCAS2 SACK1H TSPAN3 PTK2 HNRNPA1 HGS TRIM28 PKN2 RBM5 SKA3 MYL12A GYG1 ZNF326 GAB3 TMEM63B GIT1 MAP1A PES1 HSPA1A NOCT CDR2 TRIP11 RASSF5 ARHGAP5 TAOK2 USP42 MPP1 AMOTL1 RP9 PANK4 PARG GBF1 PUM1 WDR18 ANXA1 RPAP3 LARP1 NELFE DNMT1 ANKRD50 SKAP2 ADAM9 SYK RBCK1 LAMTOR1 MFAP3 JMJD1C STAT3 YTHDF1 ARAP3 EIF3D STIM2 DAB2 PLEC HNRNPUL1 SMARCE1 RIOK1 GPRC5C DDX42 CBL PEX5 SPTLC1 RABGAP1L TMF1 EMD CD33 BEND3 SYNCRIP LIMD1 ERCC6L CFAP97 DNAJC5 TDRD3 ARHGEF12 NCOR1 SHROOM1 SCD GOLGA3 RIF1 ZNF185 PCBP1 BCLAF1 YLPM1 GAB1 STIP1 WDR13 XRN1 ARFGAP2 TRANK1 TPX2 UBAP2 RHBDD1 ARAF MAK16 TPD52L2 RBM10 N4BP2 NCOR2 HTATSF1 LRRCC1 STAM2 SLC5A3 USP24 FRS2 SF3A3 ARHGEF10 TTK NCKIPSD SCAF8 CORO1C CEP170B MOB1B RALY SDCBP LDLR CCDC28A TASOR ESYT1 EEF2K SF3B1 SRRM2 CWF19L2 BMP2K VARS1 GTF3C5 RAPGEF2 ATP6V1D ABRAXAS2 CLTC MCRIP1 BLTP3B RAPGEF6 LTV1 EHBP1 FIP1L1 RIOK2 BCOR TTLL12 TMPO BIRC6 EZR ERBB3 DCTN4 ASPM DOHH HSP90AB1 ROR2 FAM50A PTK2B AKAP8L ANKRD13A PKP3 HNRNPF SMG9 CCP110 TFRC ACAP2 ANKS1A ATXN2L PECAM1 TTC28 VPS50 FTSJ1 SORBS1 NFATC2 SNCB FAM32A PARD3B PRR14L NFAT5 UBAP2L IQGAP1 MIDEAS ZC3H14 RBM15 SIGLEC6 GRAP2 NUP93 DDX20 HELZ BACH1 PHF10 SAV1 HCCS SNW1 BCR CENPE MPHOSPH6 VPS51 SUGP1 TSC1 FCGR2C TRMT1L PRPF8 NUP98 LAS1L AHDC1 SDCCAG8 PRRC2C DYNC1H1 PEAR1 ITSN2 PIP5K1C AKAP1 GOLGA4 LRRFIP1 RAB11FIP1 PTPRB AP1AR TNRC6A USP15 TRAPPC8 FLNC PLCG1 CASS4 RPS6KA3 ANK3 VIPAS39 LARP4B MPHOSPH10 SCRIB CEP350 NUMA1 CSNK2A2 KLC4 TBC1D10B BAIAP2 AKAP8 PARD3 KNL1 INPPL1 TMEM181 PDLIM5 PTDSS1 WNK1 PPP1CA AP4E1 CEP43 SLC39A3 KATNB1 UQCRB RRAGC PTPN12 TAB2 TNIK PTPN6 CZIB MKI67 CCDC59 ARHGEF6 RIPK1 RPL10A GPSM3 SLC12A6 NF1 SMG7 WAPL SMCR8 TBC1D5 ZNF318 RBM17 REEP4 RBM15B CCDC6 SAGE1 GAB2 ATG3 ANKLE2 UTRN TTC1 KRT19 LRFN1 RASA3 NUP35 TJP1 CD2AP DCTN2 RBM14 PHACTR4 FAM111A NOAZFP MAP4 SLC4A1AP GTF2F2 CELSR2 TXNIP FAM120B EIF4G1 RPRD2 STX16 THOC2 SYF2 CEP44 XIAP NISCH HSPA8 LEO1 DNTTIP2 PJA2 SWAP70 NECTIN2 CEBPB HNRNPR PCBP2 LPIN2 IFT74 SIPA1L1 ACSM3 UFD1 CAVIN2 SH2D2A PAK2 DIDO1 BAG3 ZYX ESS2 FANCB LAPTM5 LSR ZC3HAV1 PHACTR2 TACC3 PLCG2 CYFIP1 PABPC1 CSPP1 UBR5 ORC2 TPR SHC1 PLIN3 HSPE1 CEP152 PPIP5K2 HCLS1 CASP8AP2 AMPD2 PPIL4 BYSL RICTOR THRAP3 MAP3K3 SIRPA RALGPS2 EDC4 DOCK7 NUP160 ZDHHC5 DCP2 RAI14 MAP7D3 GEMIN8 ZNF598 TRIOBP EIF4ENIF1 MYO9B SCAMP3 CCDC88C FKBP4 AKAP9 LRBA DNMBP CAPZA1 KIF16B SETD1A ROCK2 CCNT1 KLC1 PIKFYVE VIRMA TACC1 CLNS1A CUEDC2 NUP214 TMEM192 SEC16A LMBRD2 IFNGR1 FCGR2A PXN WDR70 OTUB1 VSTM4 KIF11 ADD2 ROCK1 PFN1 NFATC3 U2SURP DOK2 ATG2B MELK PKP4 ABCF1 NUP107 COPA AHCYL1 CCDC120 CCDC50 POLR3E ABI1 DDX41 TRA2B WDCP PTPN18 CD300A WEE1 WBP11 IKZF1 TMOD3 CNOT1 DDX39B TPM4 VBP1 CCDC174 TP53BP1 MPZL1 CCDC18 OTUD4 DCP1B TCP1 SETD2 CWC22 PRRC2A DSG2 BBS10 IQSEC1 DCBLD2 GOLGA5 ARFGAP1 NIPBL WDR48 IRS2 CD84 CCDC14 KRT8 GNAS KIF14 USP25 TASOR2 USP10 IK AIP SH3PXD2A CBLB TMEM214 ZFYVE16 BAG4 GTF2E1 ITCH CCT4 RBM4 ZC3H10 EPB41L2 CMIP UMPS HNRNPK SHTN1 EIF2B3 PHLDB3 NAV1 NCK2 NUB1 ITPRID2 PPP1R13L STAU2 TTYH2 N4BP3 GSE1 CPSF7 MINK1 SLC4A7 FKBP5 WDFY3 NASP WBP2 HNRNPL PGK1 GPATCH1 EBAG9 KLF3 ADD1 YBX1 RTN4 ILF3 SNRNP48 IRAG2 OFD1 CDK5RAP2 YIPF5 FNDC3B SIK3 ELAPOR2 TTF2 BLOC1S4 OTULIN CDC42BPA SNUPN AFDN CENPU DNAJA1 MPG POC5 AHNAK PDAP1 PEAK1 CDV3 ASAP3 TADA3 PPP1R12A SHB CDC5L LNPEP CPD STRN3 ARHGAP39 HSPA1L CARD11 IFITM3 HECTD1 TUT7 CEP170 HNRNPC PLEKHA5 DOK1 ARHGDIA TOP1 AGFG1 SCAMP1 MATR3 BCAR1 PLRG1 ARHGEF40 HOOK3 KRI1 PPP1R14B SON RAD51AP1 LASP1 CEP192 C9orf78 NFATC1 PWP1 FLNB ARMC10 TRA2A ZC3H18 MAP1B SECISBP2 CHD1 TERF2IP LRIF1 DOK3 MTMR12 RNF113A PSMD10

Column: mmc4.xlsx-Martyn_bivalent_pTyr-gene
Genes (1353): REEP3 MRPS18B VANGL2 BAP1 UBE2R2 STIP1 ARHGAP35 NF1 SH2D3C IRAG2 PAG1 CENPI SIGLEC6 TNK2 LRIG2 CHD1 PDE8A DCP2 ZFYVE16 PKP4 MAGED1 PQBP1 KDF1 ZBTB33 PCNX3 ARHGAP5 NUP214 CEP152 WDR62 ELOA BCLAF1 TPMT TSPYL1 SEC24B KLHL26 RPSA SIRPA WNK1 CDK5RAP2 SACK1H HSP90B1 MGA HGS HCCS SHC1 ERCC6L RBMX SNX27 LNPEP CNNM3 USP47 SRP68 DGKZ PEAK1 TCF12 WEE1 SRSF1 LRCH3 GAPVD1 RBM22 SLC20A1 GYS1 AP1AR TERF2IP CAPRIN1 FKBP8 ARID4B RBM34 PPIP5K2 FAM219A NMD3 RBM4B CLCC1 FERMT2 DNAJC5 RBM14 GRAP2 RBM27 HECTD1 DEPDC1B SCAF8 INTS13 GMNN DSG2 PEAR1 CEP170B TARS1 MAP3K3 NAF1 ZNF185 PPP1R13L SLAMF6 CASS4 TMC6 FUBP3 N4BP2 LUZP1 CEP192 TFRC MAP4K5 PHACTR2 ZNF639 TMEM131L NES PPP1R2B TULP4 SEC16A TRPS1 PHLDB1 TTC14 USO1 KIDINS220 CAVIN1 DNMT3B ARHGAP39 GRIPAP1 SLC43A1 EZR CLTCL1 VSTM4 DMXL1 GPSM3 ADGRB3 ACIN1 PATL1 KMT2B KIF3B CCDC50 MACO1 SSRP1 TDRD3 TRIP6 EIF3B ESYT1 OCIAD1 STX16 PSMC1 VBP1 ATM ENTR1 TRAFD1 RPTOR PABPC1 DSC2 NUP160 TRMT1L PINX1 RUFY1 DNAJA1 PPHLN1 HELZ PPP1R12B DDX3X GOLGB1 SLC23A2 TUBGCP3 TOMM34 UTRN GBF1 USP25 BRAF FAM50A ACAP2 CTNNAL1 CAPZA1 R3HCC1L SMARCA5 SLAIN2 C1orf52 ANKRD27 CD46 PDCD1 LARP4B ZRANB2 PTK2 RICTOR PTPN1 MKS1 ASAP2 IKZF1 PRRC2C STAU2 ARID1A CLNS1A DHX38 LCP2 MTREX DCAF7 KLC1 TMEM59 CEBPB NBAS ASAP3 GIT2 IRS2 GARS1 HNRNPH2 TUBA1A KIF11 DBR1 ANK3 TBC1D22B PAIP2 INPP5D FNBP1 NFATC2 GOLGA2 BLTP1 POLR3E ATAD2 PAK1 NFE2 MCM6 TOM1L1 RAB11FIP1 HNRNPU PLEC USP24 UBR5 SH3PXD2A TAOK2 TCF20 YTHDF1 N4BP1 FCGR2A DLG5 RAMAC DNTTIP2 CCDC6 VARS1 GOLGA4 CCDC120 FLNA CANX RPS8 SYNCRIP CKS1B MKI67 RIF1 CTTN IMPDH2 BIRC6 RERE ESS2 SEC24C MARK3 CBFB C9orf78 FAM32A SETD1A NCOR1 FER KALRN TASOR2 TMEM51 TDP2 NUFIP2 SPDL1 SYDE2 TAOK3 RBM3 RALGPS2 ITPRID2 BIRC2 SLC30A5 PARD3 PPIL4 ZCCHC8 KRT8 PGPEP1 HNRNPA2B1 GTF2F1 LMO7 ATG3 TRANK1 MEPCE NCOA7 RMDN3 SUGP1 CLSPN C10orf71 SIPA1L1 NUB1 CKAP5 MAP4K3 CCDC18 TSC2 NGDN CALCOCO2 PDXK TNS1 ATP9B TP53BP1 GPRIN1 NETO2 WAPL GTF3C5 DHX9 TJP2 WDCP IBTK PAQR3 ASPM LRRFIP2 HYCC1 BBS10 HAUS7 ARFGAP3 TP53BP2 FBXO46 NAP1L4 KLF3 DHX36 JMJD1C CASP8AP2 PTPN12 KRT19 YES1 ANXA11 ZC3H8 EIF2B1 ADD3 PANK4 DMXL2 GAK INPP4A RTL10 ADAR PGR HNRNPUL1 ATP6V1D EIF4ENIF1 TSLIG3B CEP85 STEEP1 TSPAN3 DBNL C11orf52 WNK4 STAT3 GOLIM4 SYF2 NFATC1 TACC3 WDR13 DDX41 LTBP4 PUM2 SNAP29 PIP4P2 CENPU RPL31 PRKCD NAV1 CLTA UPF3B NSFL1C ARVCF GOLGA5 TPX2 NBN PTPRB NOB1 TOP2B CENPF KRT18 CCT2 SLC35B3 TMEM181 UQCRB LAS1L UBE3A THRAP3 GAB3 RAB11FIP5 CFAP298 TNFRSF8 RBM15B BAIAP2 TTLL12 ATP6V0A2 VPS51 EBAG9 TMEM214 CUEDC2 NCKIPSD SKA3 DDR1 WIPF2 COPA CLTC RIC1 SH3BGRL NHSL3 R3HDM1 DDR2 ARHGEF12 USP10 POC5 MPP1 EXPH5 SPAST HDAC3 CDC42BPA EIF4EBP2 RPS17 DDX42 CNOT12 TUBA1C RBM47 BAG4 XRN1 ANKLE2 MACF1 GOLGA3 OSBPL8 SIPA1L3 PAIP1 C1orf116 KIF13A OSBPL9 SENP1 RP2 SART1 TPM1 HSPE1 TBC1D2B DNAJC3 POLI BRME1 CLPTM1L PRP4K TCF3 SLC5A3 FAM120A FKBP5 KAT7 GPATCH1 KLC2 NASP CEP57 PES1 CDV3 PHF10 RBM39 CDC5L TMEM192 KMT2A FAM111A PWP1 SEC31A MAP3K7 SUGP2 DOCK7 PPFIBP1 APOBR CD99L2 AHDC1 ZC3H4 TMEM63B ATAD5 WRNIP1 PUM1 FTSJ1 CCNY CNN2 TRAPPC8 STXBP3 ZNF281 DNMBP PSTPIP2 DCAF16 RGPD2 ABL2 TTK AKAP11 LARP1 SAP30BP NFATC3 SPTA1 RIPK1 CD84 MDN1 FAM168A EEF2K BAIAP2L1 PTK2B ANXA6 IFNGR1 TLK2 TFG ANKIB1 SEMA4C PPP2R5D SNCB CPSF2 SPG11 DCAF5 RPL23A DMD ANKRD26 PPP1R18 GEMIN8 ARPP19 TPD52L2 CCDC9 CCP110 CAMSAP1 HRC MTOR SMG9 BRCA2 HEMGN SPATS2 SRRM2 DDX20 DCBLD1 ATN1 DCTN4 SLC38A2 SCAPER GTF2E1 PTDSS1 SNUPN DCTPP1 LAPTM4A TPD52L1 TINF2 CAST GARRE1 SHROOM1 ZDHHC5 CEP164 CCT8 TTC28 KANSL1 MAP3K2 KPNA6 LDLR MARCHF7 MAP4K4 OTULIN NOAZFP CDC40 RPL10A RBMXL1 SNRNP48 APC HAUS6 GNPDA1 ATG9A PKN2 TBKBP1 MCM2 SECISBP2 ELFN1 ALKBH5 SLC4A1AP NFKBIA SEZ6L2 FUBP1 SPAG7 TTC9C LPXN KIF16B AKAP8L CPSF6 MTCL2 KAT6A UNC5B CCT6A WDR47 POLR2H PECAM1 SHTN1 SKA1 CCT4 LPIN2 UNC93B1 PPIL2 MERTK LSR ADI1 RTCB SUDS3 HNRNPA0 FGD6 DOK3 RPS6KA3 HNRNPA3 STRN3 PMS1 HSP90AB1 METTL13 IRF2BP1 TMPO BLTP3B METTL14 IQSEC1 MAP7D3 CDR2 ARMC10 UNC13B PNPLA6 KNSTRN PRR14L FRS2 EIF3I SPRED1 DCTN2 MCRIP1 AMOTL1 PPFIA1 CMIP FANCB UFD1 WBP11 RASA1 EPB41L2 PLCG1 RAPGEF2 TBC1D9B LATS1 CPD BCAR1 NCAPH GTF2I CNOT2 SEPSECS TACC1 BCAS2 INPP5F PHF5A ROBO2 SCAMP3 AVEN SMARCA4 PRR12 NFKB1 ZC3H10 FLNB ANK1 CDCP1 MED27 ESPL1 ARHGDIB RBM17 WDFY3 POTEE NUDCD2 MUC1 TRIOBP CSTF3 SCAMP1 HNRNPAB MEMO1 CD33 ILF3 WAC ZNRF1 OTUD4 TBCA NKRF MELK IK ROCK2 ORC2 IQSEC2 OSBPL3 SNX33 THOC7 SMCR8 RHBDD1 SF3B1 NLE1 CSNK2A2 NOP14 DBN1 TBCB SYNRG MIS18BP1 GPRC5B YJU2 FAM135A MREG ZDHHC8 PFN1 HSPB1 YBX1 GIT1 TTLL5 LZTR1 FUS GNAI3 HNRNPUL2 HSP90AA1 PDCD4 EXOC4 TRA2B WDR59 MAP1B SH3BGRL3 SPATA2 TTC1 PKP3 TRIP4 MAP4 ARFGAP1 DCBLD2 CD2BP2 UPF1 NUP205 ROCK1 SETD2 STIM2 ERC1 PNRC1 NIPAL3 LEO1 TRIM28 ARHGEF6 NUCB1 OSER1 OTUB1 BICD1 AHNAK SRSF8 RAI14 MPHOSPH6 PLRG1 ADAM9 UBXN2B GAB2 SIK3 UMPS RAPH1 MFAP3 RP9 PPP1R14B PIGO TTC27 SYNGR2 SLC35E1 EMD VIRMA WDR70 RIOK3 PIK3C2B BEND3 TCP11L2 EMSY SZT2 ITCH IQGAP1 DHX29 CEP170 ANKHD1 SAV1 RALGAPB ANKRD17 CSPP1 GTF2F2 FNDC3B OCRL PIKFYVE EIF2A CD19 SFPQ HAUS1 IPMK ZNF598 STAT2 RGPD8 UVRAG PARD3B NOCT IL17RA DOK2 TTYH2 RBM10 USP42 RAI1 JADE3 CEP104 HNRNPC WDR48 PLEKHA4 RAPGEF6 AARS1 RNF181 CEP162 SORT1 NECTIN2 KRI1 LAMTOR1 DCP1B GPBP1L1 TGS1 HSPA1A POLDIP3 STXBP1 NUCKS1 DNAAF2 EIF3CL TSC1 AK6 CELSR2 PRPF8 CLINT1 RIOK1 ZYX PARG CD7 MAK16 KEAP1 EIF4B PRC1 PIK3CA C5orf24 NEK1 ZGRF1 PTPN11 NUSAP1 PDLIM5 HNRNPL TPM4 FHIP2B ROR2 PEX5 PLIN3 TC2N EXOC7 ANXA2 KNOP1 TMOD3 BAG3 MXRA8 CNTRL PHF3 DPYSL2 PRRC2B DDX39B KDM4A MAPT HOOK2 ITSN2 PCM1 RTN3 TMEM209 GDI2 ACLY CYP51A1 RNF169 YIF1B ACTN4 TAB3 VAV2 PHACTR4 SPTLC1 ZC3HAV1 HAUS3 LSM11 DDX46 HNRNPK COMT TBC1D5 PJA2 AJUBA N4BP3 TTF2 PDAP1 SNW1 DIDO1 WBP2 NUP210 PPP1R12A KIF5B ACTR3 PLCG2 LIMD1 MILR1 SWAP70 NIPBL TCP1 AKAP9 SUGT1 ANXA4 UBAP2 HTATSF1 MED1 RAPGEF1 NAP1L1 BCOR PRRC2A CHCHD3 PTP4A1 WDR18 SPTAN1 CYLD RPAP3 PAF1 PSMD11 ZC3H6 SECISBP2L TPRN KIZ MTM1 PAK6 BUB1 CORO1C WASF2 CNOT1 EFL1 VPS50 SPTBN1 TMF1 SMG6 TYRO3 TRA2A MED13 DENND4A GNAS LRRCC1 ANAPC1 ZNF326 SNRPA1 LZTS2 LEMD2 SDCBP CEP350 DICER1 TXLNG RAD51AP1 CZIB CEP295 TMOD2 ARHGDIA ZNF148 ARHGEF18 ZNFX1 PGK1 ANKRD11 RASSF5 TAB2 FAT1 CABIN1 MYL12A ANKS1A HSPA2 POLR2A HNRNPF KNL1 TASOR THOC2 SCD GTPBP4 TSC22D2 SLC12A6 INCENP LENG8 ZGPAT PSMD5 ZNF609 NAPG CACUL1 REPS1 DDX5 UTP3 ATG2B TMEM70 SCAF11 PHAX SPECC1L RBBP6 ZC3H14 SOCS6 FLOT1 CWC27 MPZL1 CAVIN2 ALMS1 LRFN1 CCDC15 PITX1 TRIP11 OFD1 RNF138 AIP DOCK9 ARL13B CCDC138 EHBP1 LMTK2 CEP44 FIP1L1 COX6B1 IFT88 FCGR2C YIPF5 WDR1 MAPK6 RALGAPA2 HNRNPH1 PPP1R2 EIF3D PAK2 SYNJ2 AHCTF1 RPL3 BUD13 CCDC28A EBNA1BP2 FLNC SKAP2 GPRC5C NUMA1 CCDC88A SMIM19 SNX9 ERBIN IL18 ARHGEF10 PSMA2 SCAF1 RC3H2 WDR37 ERBB3 TYROBP HSPA4 SCRIB DOK1 ANKRD52 MRPL49 JUP GAB1 HYCC2 PPP1CB CCDC59 DDX17 DDX27 PPP1CA EIF4EBP1 TNRC6A HSPA8 CBX4 DAB2 INPPL1 CENPE SPAG9 BCAR3 PBX2 DOHH SPEN RPRD2 ANKRD13A HNRNPA1 WASHC2A NKTR ARHGAP21 KDM2B PDLIM7 FYB1 MAD1L1 DTX2 PHLDB3 CWF19L2 SF3A3 LENG1 FRMD4A RBCK1 SYK AKNA NUP35 LARP4 ANKRD50 DHX15 LRRFIP1 RBM15 ACSM3 RASA3 AMPD2 PCBP1 CD2AP QSER1 NR3C1 NFAT5 LRBA ABCF1 UBR7 ARAF ZMAT2 POLR2C DOCK11 AKAP8 TBC1D12 RIOK2 PLEKHA5 RALY NUP107 STXBP2 DDHD1 MLF2 LIMA1 KLC4 CTNND1 EIF2B4 ATXN2L HCLS1 RSF1 SMARCAL1 ADD2 C1orf50 ZMYM2 MATR3 NELFA TOP1 VPS18 CCNT1 CLASP1 NIN RNF113A ALKBH3 FAM120B MED9 AGFG1 DENND4C ARAP3 CCT7 SLC4A7 AKAP1 CYFIP1 MYO9B CCDC174 CFAP97 CARD11 PANK2 CD300A NELFE USP15 DCTN3 HOOK3 AKAP12 TBC1D10B AFDN MPHOSPH10 LASP1 NFX1 BCR CEP89 SAFB ECD HNRNPH3 KIF23 RB1CC1 SLC10A4 CDC123 STAT5B MPG R3HCC1 LTV1 ELAPOR2 FRYL AMER1 CTTNBP2NL CPSF7 GPBP1 SNRNP200 GSE1 AP4E1 WWP2 PPP1R16B PFDN6 CEP43 ARHGAP4 PSMD10 API5 ZFP62 KRIT1 ATIC ARHGAP11A PIP5K1C MTMR12 SRSF9 CRACR2A FHIT PALMD RTN4 MTURN BYSL RABGAP1L PTPN18 FAM219B CBLB SLC39A6 RBM5 PIK3C2A RC3H1 SMARCA2 SH2D2A EIF3L MTSS2 SORBS1 WDR33 CNN1 DENND1A HSPA1L BICD2 CLASP2 LMBRD2 YY1 AHCYL1 DGKH WDR3 POTEJ MINK1 TPR CWC25 TRAK1 CCNH ADD1 ACTG1 IFT74 VIPAS39 FKBP4 ANXA1 WIPI1 SACK1D YLPM1 ZNF318 EIF5B HUWE1 MAP1A SLC1A5 LRIF1 EIF2B3 WASHC5 STRN CCT5 STAM2 ITPR3 ANKRD12 PDZD11 PPP4R3B DYNC1H1 SMARCE1 SON NISCH SPRY2 ABRAXAS2 HNRNPR USP54 RBM4 PRRC1 SF3B2 UBAP2L DYRK1A ZC3H13 DNMT1 ZFYVE9 FAM177A1 KIF14 ETAA1 SNRNP70 TFIP11 LRP5 IFITM3 SLC20A2 EPPK1 BACH1 TADA3 U2SURP LAPTM5 PTPN6 NFIC TNIK SDCCAG8 ACSL4 OTUD7B TSLIG3A SMCHD1 KIAA0232 MIDEAS ARFGAP2 NCBP3 RRAGC RBBP8 ZFR SIN3A REEP4 WDR75 RANBP2 VCPIP1 TXNIP CALR MAP3K20 PALM GYG1 BORA LRSAM1 TUT7 EPS15 PIK3AP1 MOB1B BUB1B PGAM1 IGBP1 TEX2 IPO5 GLE1 ZC3H18 SMG7 CSTF1 NCOR2 CCDC88C CAV1 VEZT EYA3 NUP98 SCAMP4 BMP2K PKP2 SLC39A3 ERF SHB PPP2R2A RUSC2 BLOC1S4 KATNB1 ABI1 NUP93 PCBP2 PXN MTMR6 EDC4 NCK2 CTNNB1 HNRNPLL XIAP MARK2 EXOSC10 TJP1 CBL ARHGEF40 CCDC14 SASH1 SLK KIF1C SAGE1 SLC4A2 MYO6 ARHGAP18 CWC22 EIF4G1
